Paper: PMC11449784
Source: Rummagene, which extracts columns of genes from supplementary tables. Genes are given as human symbols even where the study used another organism, and not in the table's order.

Column: 41380_2024_Article_2568.nxml-Table_2-Gene
Genes (27): GCNT1, CFH, BMP5, RASSF9, EDNRA, FIBIN, MITF, CA10, BCO1, GDF10, COL3A1, CEMIP, SLCO1A2, ZIC1, TFAP2A, SIX1, CACHD1, TFAP2C, CCDC80, TBX18, FOXC1, COL12A1, EDIL3, NPR3, TM4SF1, FN1, SEMA3C
